Paper: PMC11928375
Source: Rummagene, which extracts columns of genes from supplementary tables. Genes are given as human symbols even where the study used another organism, and not in the table's order.

Column: 432_2025_Article_6162.nxml-Table_2-Gene
Genes (6): ATM, CHEK2, HNF1A, KRAS, TP53, VHL

Column: 432_2025_6162_MOESM1_ESM.docx-0-Gene
Genes (13): ABL1, ALK, APC, ATM, BRAF, ERBB2, IDH1, JAK3, KDR, RET, SMO, TP53, VHL
